Source: Rummagene, which extracts columns of genes from supplementary tables. Genes are given as human symbols even where the study used another organism, and not in the table's order.

Genes (439): MAPK6 BANP HBP1 DUX4 NAP1L3 FDXACB1 SRPRA ZBTB16 ADAMTSL1 CEP126 SLCO4C1 RNMT JAM3 AGAP5 PAFAH1B2 NNMT TENT5D JPH3 TAGLN POU3F4 TEFM BLMH NLRP2B PRAMEF2 LRRC38 MMP7 MLLT3 BNC2 CYLC1 CAMTA1 DENND2D GNB5 LSM12 GINS2 MSANTD4 NXPE1 DRD2 LRRTM3 DUSP3 PLET1 GPR174 CASP12 KLF8 COTL1 EXPH5 ACAT1 GRAMD1B GRID1 TIPE3 PIK3CG MMP20 CUL5 ARHGAP20 UBE2D1 DDX10 TMEM45B DACH2 MAML2 TMEM123 BCL2L10 PRAMEF22 OR8G1 OR10G4 SLC6A4 KLHL36 PRAMEF14 ALG9 IL18 TMEM101 OR6T1 RIOK2 DNAJC12 SLC35G1 CYP2C8 ZCCHC14 LGI1 DCTD NCAM1 FAM81B SH3BGRL TMOD2 PRAMEF5 TRPC6 SIK3 AP3M1 HMGN5 KLHDC7A FRG1 OR6X1 OR8G3 SPIN3 EVI2B AADACL3 CHCHD1 UTP6 ZNF711 MMP1 MC2R YAP1 KCNAB2 POTEH CADM1 SAXO1 SORCS3 SORL1 EFCAB5 UBQLN2 PDPN IGF2BP3 ARHGEF10L CPD CYP2C19 AGA PRAMEF25 SPIN2A BCO2 IQCF5 LMBR1L RNF135 KIRREL3 RPS6KA6 PRAMEF11 TUBA1B ANK3 POTEC B3GAT1 PRAMEF4 LRTM2 OR4D5 SC5D LDLRAD4 TIRAP RNF214 TTC12 OR10D3 ZSWIM8 ETV4 PGR SKIC3 BIRC2 CASP1 CPXCR1 PER3 PIH1D2 ACTRT2 PRKAR2B OR8D1 BRWD3 FOXL1 TRA2A ZNF469 GOSR1 CWF19L2 TMPRSS5 PAX7 CLMP HSPA8 NPHP4 OR10G6 CCDC6 SIK2 PTPRU DYNC2H1 CFAP107 PRAMEF19 FOXRED1 BSX THYN1 SEC24C CASP5 MAP1LC3B OR10S1 SPIN2B EMC8 NOC3L CA5A NSRP1 ZNF518A TBC1D12 NDST2 LAYN OR10G8 ZFP42 ATM PRAMEF12 SLC24A2 BIRC3 LPAR4 ITM2A CYP2C9 DLAT CRISPLD2 NFRKB ADIPOR2 SFMBT1 FAM221A GSE1 ZC3H12C RPS6 TMIGD1 PRB3 PPY UGT2B28 PRAMEF1 MMP13 OR8D2 USP28 OR10G9 CFAP300 ZBTB44 ST8SIA4 PDGFD ZFPM1 FAM174A ACER2 HOATZ CLMB KBTBD3 DCPS ADAMTS8 MMEL1 CRTAM PRAMEF18 DCUN1D5 SRSF4 RAB11FIP4 SOST HSPB2 TGIF2LX NF1 HDX SNX19 FOXF1 PRDM10 GLB1L3 VAMP3 TIMM8B ADAMTS15 CCNJ DIXDC1 CIBAR2 COX4I1 HTR3A PRAMEF10 RPUSD4 ST3GAL4 GUCY1A2 HAND2 JHY OR8D4 ARHGAP11B ZNF202 PHYHIPL IGSF21 DFFB JRKL MIMS1 SIRAL1 CLDN25 NPAT AASDHPPT PLCE1 TTC34 FRG2 BTG4 CHD5 PCSK7 OR10G7 C11orf52 MMP8 CCDC126 AJAP1 SPATA19 RTL3 SORCS1 CARD18 PRAMEF17 P2RY10 MEOX1 CCSER2 RHOBTB1 RRAGB G6PC3 TMEM26 IGSF9B KIAA0513 SPATA4 FAM13C LARP6 SCN3B POFUT4 MMP27 KLHL4 FAM133A NAGS ARHGEF9 NCAPD3 SLC16A9 PRAMEF20 EVI2A ZXDB SH2D4B FBXO31 ZDHHC7 GPR150 OR6M1 ADK DHX8 BICC1 HMGB2 PRAMEF8 KLHDC4 ARSK FOXC2 ZXDA SUZ12 HTR3B IPMK CHM POF1B PABPC5 MPP2 HNRNPCL1 BACE1 COPRS SCRG1 FAM47B RHEBL1 VWA5A C1orf174 C11orf71 FAAH2 SCG3 IQCF1 CRLF3 NXPE4 ZNF519 ANKRD30B TRIML1 HELLS REXO2 CACNA2D4 C11orf65 CARD16 NXPE2 APLP2 APOOL FRG2C CD300LG SIDT2 LYSMD4 PYY ERC1 CALCR ZC3H18 MMP12 SLCO6A1 SSH2 ARL4D DENND4C LEO1 VCL PRDM16 PRAMEF13 CNTLN IQCF2 RDX SPCS3 LIX1 CC2D2B C11orf87 DMD MPP3 PRDM2 PRAMEF9 DCP1B ANGPTL5 VPS26B ARHGAP42 TUBGCP5 OR8G5 ZW10 ANKK1 ST14 RBM7 PRAMEF15 MMP3 CAMK2G ADAP2 RNLS FDX1 MCTP1 CISD1 SPIN4 SH3GL2 ATAD5 TEX12 TMEM47 AADACL4 CYP2C18 TRIML2 SDHD MC5R LYSMD2 SATL1 PRAMEF7 SLC35F2 MMP10 PTS ACTL8 USP10 FAM47A PCDH11X NRF1 CRYAB MTHFSD PPP2R1B TMEM106A SLC7A5 CFAP68 CCDC82 TFAM GLB1L2 TMEM225 NKAPD1 STK31 POGLUT3 DHH PLAU ACSM6 TBX22 PRAMEF6 OMG MECR SAP30 CASP4 GRIA4 ACAD8 PTEN
Column: jid2014425x2.xls-Table_S9_Conventional_loss-gene_label
Caption: Click here for additional data file

Genes (242): HLA-DOB OGFOD1 KIFC1 SP110 EFHD1 TNF GJA5 ALPI PFDN1 TIGD1 LY6G5C NELFE SP140L COL18A1 NUCLEOLIN WHR1 MROH2A NEFM HLA-DPB1 HLA-DMA DNER PRRG3 NPPC PSMB9 TEX44 LPCAT2 SLC16A14 PTMA TMEM214 EIF4EBP3 LY6G5B LY6G6D CLIC1 UQCC2 NRG2 PACSIN1 PURA UGT1A10 USP40 DRC11 PPT2 LTB BAG6 PRB3 DRC1 C2 RXRB CIMIP2C HBEGF ADGRF3 BAK1 CENPA SAPCD1 WDR46 LTA HLA-DRA CAPNS2 SPP2 PBX2 SNORC APBB3 NCR3 ANKHD1 DGKD GBX2 GNAO1 OTOF BRD2 HLA-DQB2 UGT1A6 SLC44A4 IGIP CES5A LSM2 HMGB3 HLA-DPA1 SCG2 DIS3L2 C4B NMUR1 COL11A2 ATG16L1 RPS10 GPANK1 HLA-DMB MICB PPIAL4A PDE6D TNXB NGEF SNRPC ANKHD1-EIF4EBP3 FBXO15 ZBTB9 EMILIN1 HMGA1 TIMM21 BDH1 ACKR3 TAP1 AFDN DAXX RPS18 PASD1 CUTA IK LY6G6C VMA21 DPYSL5 MSH5 AGPAT1 MINDY3 COPS7B KCNK3 AMFR HLA-DQA2 DHCR24 ALPP TAP2 SUSD4 VARS1 PHF1 UGT1A8 MPIG6B ABHD16A HLA-DQB1 PFDN6 SLC6A2 NEU1 EN1 RING1 NFKBIL1 PRRC2A MLPH NOTCH4 ZBTB22 SPDEF HLA-DOA MMP2 UGT1A9 CES1 CYSTM1 SMIM29 TLR5 KCNQ3 LY6G6F NUDT3 IP6K3 EHMT2 GPHRB ATP6V1G2 BTNL2 FBXO36 COL6A3 MCCD1 AIF1 SKIC2 SLC35F6 NUDT21 RGL2 ASB18 VWA7 UGT1A3 SLC39A7 HLA-DQA1 NDP HLA-DRB1 EGFL8 UBE2D2 ALPG GPR50 HLA-DRB5 LST1 NEU2 CIB4 DDAH2 SAG B3GALT4 TMCO6 NDUFA2 HSPA1L PRRT1 SLC35A4 UGT1A1 GPSM3 SP140 RNF5 MAPRE3 HSPA1B LEMD2 DXO UGT1A5 HJURP MLN KHK VPS52 UGT1A4 ECEL1 CD14 CAB39 TRPM8 C4A PSD2 ARL4C ATF6B PDE4D TAPBP CCDC185 ABCA12 SH3BP4 KCNJ13 GIGYF2 AGBL5 GRM4 SELENOI SYNGAP1 UGT1A7 ZBTB12 CD99L2 ITPR3 SP100 FKBPL HSPA1A C6orf47 SRA1 HSD17B8 PSMB8 SLC4A9 CFB ILRUN DLG1 EIF4E2 CYP21A2 CGREF1 AGER INPP5D APOM TRIP12 GJA8 CSNK2B CXXC5 TSBP1
Column: jid2014425x2.xls-Table_S9_Spitzoid_gain_loss-gene_label
Caption: Click here for additional data file

Genes (551): SPCS1 SCAMP3 MST1 TTYH3 ZBTB21 NR1H2 DCST1 ZNF160 TLN2 SPRR4 LILRA2 GRIFIN TENM2 LINGO4 C1orf54 RTP1 ZMYND10 KPRP CKS1B TFF3 MTMR11 IPO9 DNAJB11 RBM15B AMIGO3 MRO APH1A CACNG7 DLEC1 DNAJC28 ENTREP3 PPP1R13L RBM5 PYHIN1 TCHHL1 H2AC18 RPTN CACNA2D2 GJA8 TUSC2 PSMC4 IGF2BP2 LCE3D CISH NLRP12 SIGLEC16 TAF5L PRPF31 LENG9 VSTM1 SPRR2F CCDC196 TBCCD1 CRNN FCGR1A MNDA USP4 MAP3K13 ARPC1A PPM1M AMZ1 APOBEC3C ABHD14B H2AC20 H3-7 TMEM50B SLC27A3 LCE1F MYD88 STAB1 CUL4A SPRR2B XYLB UNCX ALAS1 FLG ZNF665 S100A11 TCHH CYB561D2 AZGP1 S100A9 DCST2 AIM2 OTUD7B GPHN MAPK4 CD1E IP6K1 TRIM46 RNPEP DOCK3 GPX1 SFMBT1 VRK3 BLOC1S3 LIPH IGSF9 H2BC21 GATAD2B TOMM7 LCE1C SPTA1 IQCF1 SCAPER CADM3 KRTCAP2 TSEN34 TBC1D17 IQCE HYAL2 MANF H3C15 GRM2 RPL39L UBA7 UMODL1 S100A16 GPR146 POC1A ZNF525 NPRL2 RAD54L2 QRICH1 VSIG8 DCP1A OR6Y1 TRIM4 ZNF415 MUC1 SPACDR LENEP MST1R APEH VHLL MICALL2 PRRG2 RPS9 ERCC1 LCE4A DENND4B LCE6A ST6GAL1 ZNF780A CFAP45 CLC AQP10 ZNF761 ZNF813 LILRB5 ADAP1 SNX8 DNAH14 CSRP1 SLAMF9 NICN1 SEMA3B TDRD10 SMURF1 MEPCE ZNF473 IQCF2 SHC1 TRAIP PPIAL4F MAD1L1 TRA2B SCN5A TLR9 CIART INTS1 SEMA3G PBXIP1 LCE3C TMC4 CD1B CAMKV H2AC21 LHFPL3 EXOG ABHD14A TCTA OR10J5 NDUFA3 LCE3E TTYH1 OR6N1 RTP4 RBM6 LCE1E PWP2 SST EXOC3L2 FCER1A FLAD1 SHISA4 GPER1 MYH14 ZNF331 MUSTN1 FOSB S100A6 NBPF14 CDHR4 ATF5 H2AC19 MYADM VPS45 STUM KLHDC8B SLC50A1 JTB DNAAF5 CTDSPL KPNA7 ITIH4 HEMK1 DYRK1B PYGO2 DCAF1 GNA12 MAPKAPK3 GJC3 LILRA3 VILL DGKG SMG5 RIPK4 OR6N2 COPG2 POLR1G AP2A1 LAMB2 MON1A SPRR2G OR6K2 SPRR2E RFC4 HRNR SPRR2A SPRR1B ACVR2B NBPF20 PRX S100A1 OR6K3 LCE2A ABCB10 CACNG6 TAF15 NUP210L CHTOP EFNA4 RPL29 NEK4 LSMEM2 MBOAT7 EIF3B CACNA1D RFT1 SENP2 MUC12 IFRD2 IFI16 TFF1 MAP3K10 OR10X1 DUSP7 IHO1 LCE1A S100A5 TFF2 VN1R2 STIMATE RHOA TNNC1 AHSG NUDT1 SLC22A13 SLC39A1 PPIAL4A NAV1 POLD1 HAX1 S100A8 SERTAD3 PNKP THBS3 CDC42EP5 C19orf47 C3orf62 ACY1 RASSF1 LILRB3 FUZ PRKCG RAB13 H3C14 BRAT1 NYAP1 KNG1 SV2A DNAH1 TRIM56 AMT S100A2 MTX1 FETUB C3orf70 GLYCTK LTAP1 MED25 TIMM17A LILRA5 OSCAR GART SHE PPP1R37 LAIR1 IZUMO2 LILRA1 UBASH3A ANP32E AKT2 IL4I1 PLD3 SUN1 ZCWPW1 PGLYRP3 CCNP ATP8B2 TKT PKLR FCRL6 OR10J4 LELP1 ITIH3 SIGLEC11 CD1A PLEKHO1 ZNF765 GLT8D1 ILF2 TMEM115 USP19 IQCF3 RPS27 MUC3A OR10J1 ELFN1 MASP1 LENG1 RRP9 NT5DC2 ADM5 SLC22A14 CFAP141 PHF7 SMCP LCE3A CD1C APOBEC3B CHLSN S100A13 LCE2D KCNC3 FLG2 HIPK4 LCE1D TRAPPC6A ASH1L KCNJ10 NPR1 SLAMF8 LCE1B TMEM79 ADIPOQ TAGLN2 VN1R4 NISCH CACNG8 KCNN3 GPR62 GATD3 CNOT3 BCL2L12 TSC22D4 PCBP4 TFPT TMEM41A SERTAD1 OR10K2 UBAP2L IL6R THEM4 FCGBP OR6K6 SEMA3F ADAM15 MRM2 MUC17 C2CD2 EHHADH CPT1C SPRR3 RSPH1 LENG8 C3orf18 LCE2C DPRX LCE2B CREB3L4 NAPSA PDGFA CRCT1 LILRB2 TMEM184A PIGM ADAR PRKAR1B LEUTX CRP MAFK WDR82 TWF2 LFNG H4C15 EFNA3 CRYGS CNIH3 ITIH1 PRMT1 ACKR1 ETV5 S100A7 ZNF845 PLCD1 PMVK S100A7A FDPS PRDM15 CLK2 TMPRSS3 ZBTB7B DAG1 NBPF15 RTN2 CA14 PCID2 KPLCE ZNF546 FBL SPRR1A RNF123 H4C14 IVL S100A12 NKPD1 EFNA1 PARP3 IFNGR2 BSN S100A4 HRG BAP1 PBRM1 ELF3 RTP2 CD1D H3C13 GBA1 TEX264 SLC38A3 OR10K1 ABCG1 S100A14 PTOV1 PARP1 INKA1 LMOD1 AKT1S1 ZNF780B PGLYRP4 HYAL1 OR10R2 PRR12 EIF4A2 ERCC2 OR10T2 MARK4 URB2 BCL6 H2BC18 CYP2W1 HYAL3 HCN3 CHST12 TPM3 ERVV-1 GNL3 NUP62 TSKS SF3B4 GPHRB PRKCD LAIR2 LILRA4 NOSIP AGFG2 PPP1R35 BOLA1 RRAS FAM20C GNAT1 LILRA6 OXSR1 GET4 IQCF5 GMPPB ZNF677 KIRREL1 CRTC2 CKM GNAI2 DEFB131A DUSP23 DPM3 ZFAND2A INTS3 S100A3 SLC37A1 PSMG3 TTC9B RORC ACAA1 ZNF347 RUSC1 UBE2Q1 COX19 SCAF1 GLMP SPRR2D LCE5A CCDC71 S100A10 SNAPIN KLC3 OR6P1 THEM5 OR10Z1 LCE3B
Column: jid2014425x2.xls-Table_S9_Congential_gain_loss-gene_label
Caption: Click here for additional data file

Paper: PMC4340976 (part 2 of 2)
